Paper: PMC5741965
Gene lists read by software from the paper's tables and supplementary files (Rummagene). Names were converted to human gene symbols, whatever the organism studied; row order is not kept.

Column: 12864_2017_4351_MOESM2_ESM.xlsx-gene_table_coding_variation_joi-ensembl_id_human
Caption: the promoter in the cases of genes linked to promoters with SSVs (see Table **2**)  All relevant characteristics of genes that are overlapping HVRs with conserved TFBS from all three factors and have non-synonymous coding SSVs in at least one strain comparison. (XLSX 56 kb)
Genes (253): AASDH, ABHD16A, ACAP3, ADNP2, AGL, AGXT, AHCYL2, AIF1, ALDH3A2, ALOX12, ALOX15, ANO6, AP4E1, APOM, APTX, ARHGEF18, ARID3C, ATF6B, ATG2B, ATP8B4, BDKRB2, BICRA, BNC1, BRD8, BRIP1, BSDC1, BUD13, C18orf63, C1orf105, CARS1, CBLC, CCDC24, CCDC61, CCL24, CCN1, CCRL2, CD3G, CDKN2AIP, CEACAM16, CEACAM19, CHIT1, CLEC10A, CLIC1, CLPTM1, CLSPN, CMTM6, CNDP1, CNOT12, COL24A1, COQ8B, COX6B2, CPA4, CPN2, CPT2, CROCC2, CRYBG1, CTC1, CTDP1, CXCL17, CYP2S1, D2HGDH, DDR1, DGKH, DIPK1C, DLGAP5, DMAC2, DMPK, DNAH17, DPYD, DSC1, DSC2, DSG3, DTYMK, EGF, EHD2, ELF5, EML2, EPC1, FARP2, FBXO15, FEM1C, FKRP, FRMD4B, FSD2, FYB2, GARIN5B, GDPD1, GIPR, GOLGA1, GPANK1, GTF3C1, HACL1, HIPK3, HNF4A, HSPG2, IFNLR1, IGSF23, IL22RA1, INTS2, ITGAL, ITPKC, KATNIP, KCNK16, KIAA1549L, KIAA1755, KIF17, KIF1A, KLHDC4, KLHL31, KMT2A, KPTN, KRT39, KYNU, LARS1, LRMDA, LRRC2, LRRC39, LTF, LTN1, LY6G5B, MAB21L4, MANBA, MAP1LC3B, MAP3K4, MAP4K1, MAP7D1, MBNL2, MED13, MIA, MLH1, MPRIP, MTMR4, MUCL3, MYBPH, MYO5B, MZF1, NANOS2, NCR3, NELFE, NEU4, NEURL4, NFATC2IP, NOTCH4, NRM, NUMBL, OLFML2A, OR4D1, OSBPL9, P2RX3, P3H1, PASK, PEX11G, PFAS, PI4KA, PIGC, PKD2L2, PLAC8L1, PLD3, PLEKHA6, PLIN2, PNMA8A, PNMA8B, POP5, POR, PPM1E, PPP1R37, PRELID2, PRR11, PRRC2A, PRSS36, PRX, PTGR3, PUSL1, PXN, R3HDML, RAD51D, RADIL, RAPGEF6, RHBDD2, RNF10, RNF168, RNF43, RNF5, SASS6, SAXO5, SDC3, SEPTIN8, SERPINC1, SETD1A, SH3RF2, SHKBP1, SHPK, SHROOM1, SLC16A11, SLC1A5, SLC67A1, SLC6A9, SLC8A2, SLFN14, SMCO1, SMO, SNAP91, SNX1, SNX22, SPATA31G1, SPNS1, SPTBN4, SRCAP, SRP72, SRRM3, SSMEM1, SSRP1, STARD7, STRIP2, STXBP3, TAFA1, TET2, TEX14, TGM2, THAP4, TM6SF1, TMEM160, TMEM183A, TOR1AIP1, TRPM5, TSKU, TSPOAP1, TTI1, TTPAL, UBE2E2, UNC45B, VARS2, VWA7, WDFY4, WHAMM, WRAP53, WT1, XAF1, ZBTB45, ZBTB8A, ZC3HC1, ZCCHC14, ZKSCAN5, ZNF112, ZNF180, ZNF446, ZNF516, ZNF541, ZNF575, ZNF629, ZNF646, ZNF668, ZNF830

Column: 12864_2017_4351_MOESM2_ESM.xlsx-gene_table_coding_variation_joi-gene_name
Genes (259): AASDH, AATF, ABHD16A, ACAP3, ADNP2, AGL, AGXT, AHCYL2, AIF1, ALDH3A2, ALOX12, ALOX15, ANO6, AP4E1, APOM, APTX, ARHGEF18, ARID3C, ATF6B, ATG2B, ATP8B4, BDKRB2, BICRA, BNC1, BRD8, BRIP1, BSDC1, BUD13, C17orf100, C18orf63, C1orf105, CARS1, CBLC, CCDC24, CCDC61, CCL24, CCL5, CCN1, CCRL2, CD3G, CDKN2AIP, CEACAM16, CEACAM19, CHIT1, CLEC10A, CLIC1, CLPTM1, CLSPN, CMTM6, CNDP1, CNOT12, COL24A1, COQ8B, COX6B2, CPA4, CPN2, CPT2, CTC1, CTDP1, CXCL17, CYP2S1, D2HGDH, DDR1, DDX52, DGKH, DIPK1C, DLGAP5, DMAC2, DMPK, DNAH17, DPYD, DSC1, DSC2, DSG3, DTYMK, EGF, EHD2, ELF5, EML2, EPC1, EXOC3L2, FARP2, FBXO15, FEM1C, FKRP, FRMD4B, FSD2, FYB2, GARIN5B, GDPD1, GIPR, GOLGA1, GPANK1, GTF3C1, HACL1, HIPK3, HNF4A, HSPG2, IFNLR1, IGSF23, IL22RA1, INTS2, ITGAL, ITPKC, KATNIP, KCNK16, KIAA1549L, KIAA1755, KIF17, KIF1A, KLHDC4, KLHL31, KMT2A, KPTN, KRT39, KYNU, LARS1, LRMDA, LRRC2, LRRC39, LTF, LTN1, LY6G5B, MAB21L4, MANBA, MAP1LC3B, MAP3K4, MAP4K1, MAP7D1, MBNL2, MED13, MIA, MLH1, MPRIP, MRM1, MTMR4, MUCL3, MYBPH, MYO19, MYO5B, MZF1, NANOS2, NCR3, NELFE, NEU4, NEURL4, NFATC2IP, NOTCH4, NRM, NUMBL, OLFML2A, OR4D1, OSBPL9, P2RX3, P3H1, PASK, PEX11G, PFAS, PGBDF, PI4KA, PIGC, PKD2L2, PLAC8L1, PLD3, PLEKHA6, PLIN2, PNMA8A, PNMA8B, POP5, POR, PPM1E, PPP1R37, PRELID2, PRR11, PRRC2A, PRSS36, PRX, PTGR3, PUSL1, PXN, R3HDML, RAD51D, RADIL, RAPGEF6, RHBDD2, RNF10, RNF168, RNF43, RNF5, SASS6, SAXO5, SDC3, SERPINC1, SETD1A, SH3RF2, SHKBP1, SHPK, SHROOM1, SLC16A11, SLC1A5, SLC67A1, SLC6A9, SLC8A2, SLFN14, SMCO1, SMO, SNAP91, SNX1, SNX22, SPATA31G1, SPNS1, SPTBN4, SRCAP, SRP72, SRRM3, SSMEM1, SSRP1, STARD7, STRIP2, STXBP3, SYNRG, TAFA1, TET2, TEX14, TGM2, THAP4, TM6SF1, TMEM160, TMEM183A, TOR1AIP1, TRPM5, TSKU, TSPOAP1, TTI1, TTPAL, UBE2E2, UNC45B, VARS2, VWA7, WDFY4, WHAMM, WRAP53, WT1, XAF1, ZBTB45, ZBTB8A, ZC3HC1, ZCCHC14, ZKSCAN5, ZNF112, ZNF180, ZNF446, ZNF516, ZNF541, ZNF575, ZNF629, ZNF646, ZNF668, ZNF830

Column: 12864_2017_4351_MOESM3_ESM.xlsx-3TF_gene_table_variation_in_pro-ensembl_id_human
Caption: genes linked to promoters with SSVs (see Table 2 and Additional files 2 and **3**)  All relevant characteristics of genes that are overlapping HVRs with conserved TFBS from all three factors and have SSVs in promoters that can be one-to-one associated with genes in at least one strain comparison. (XLSX 70 kb)
Genes (325): ACADS, ACO1, ACTR8, ADAMTS5, ADIPOR1, ADNP2, AGXT, AHCYL2, AK2, ALB, ALDH3A2, ALKBH3, ALPL, ANXA6, AP2S1, AP4E1, API5, APMAP, APPBP2, ARHGAP6, ARHGEF15, ARIH1, ASGR2, ATOSB, ATP13A3, AURKB, AXL, B3GNT8, BAMBI, BBS4, BCAM, BCAS3, BLVRA, BTBD1, BTG2, BUD13, C15orf40, C19orf47, C5orf15, C8A, C8B, CALM3, CAPN12, CAPRIN1, CAT, CCDC97, CCL24, CCL27, CCNL2, CCRL2, CD2BP2, CDC23, CDKN2AIP, CEP41, CIT, CLDN7, CLIC4, CLIP2, CLPTM1, CMTM6, CMTM8, COPB1, COPS9, CPN2, CREM, CRY2, CRYBG1, CTDP1, CUL2, CZIB, D2HGDH, DDAH1, DGKH, DHCR24, DHRS7B, DHX40, DIO1, DLG1, DLGAP5, DMWD, DNAJB5, DSC2, DTX2, DYM, ECH1, EHD2, EIF5A, ELOVL5, EML2, EPC1, ERCC1, ERLIN1, ETHE1, FANCG, FBXL19, FEM1C, FITM2, FLCN, FNDC5, FOSB, FYB2, GALT, GCH1, GCLC, GOLGA1, GPR39, GPS2, GPSM2, GPX7, GTF2B, GTF2IRD1, GTF3C1, HEMK2, HES1, HEXA, HNRNPUL1, HSPB1, IFT22, IL10RA, ING2, INSIG2, INSR, INTS4, IPO13, IRF5, IRGQ, ITGAL, KCTD14, KLHDC4, KLHL12, KLHL20, KMT2A, KPTN, KYNU, LDLRAD2, LGALS3, LGALSL, LIG3, LRP8, LRRFIP2, MAGOH, MAML1, MANBA, MAP3K4, MAPK8IP1, MAPK9, MAPKAPK5, MBP, MCFD2, ME1, MED31, MEIS3, MKLN1, MKS1, MLEC, MOG, MPDU1, MPP3, MPRIP, MPZL2, MRPL20, MTERF4, MYO5B, MYPOP, NAP1L4, NAPA, NAT10, NDC1, NFATC2IP, NIFK, NME5, NOVA2, NSMCE1, NSUN5, NUMBL, OLFML2A, OPA3, ORAI3, OSBPL5, P4HA2, PALMD, PAPOLA, PCTP, PER1, PGS1, PHLDB3, PKD2L2, PLD3, PLD6, PLIN2, PLPP3, PNPLA6, POLR1G, PPIB, PPM1D, PPM1E, PPP1R11, PPP2CA, PPP5C, PRDX6, PRKD2, PRR5L, PRX, PSMB2, PSMB7, PTGR3, PUM1, QPRT, RAB30, RAB4B, RAD51C, RAMAC, RANGRF, RAP1GAP, RAP2A, RAPGEF6, RBFA, RELB, RFC2, RFT1, RHBDD2, RIGI, RINL, RND3, RNF10, RNF168, RPRD1B, RTP3, SAXO5, SDC3, SELENOK, SENP3, SEPHS2, SEPTIN8, SERINC3, SERPINC1, SETD1A, SH2D4B, SHKBP1, SHROOM1, SIGMAR1, SIX5, SKIC8, SLC13A5, SLC16A11, SLC17A5, SLC25A35, SLC25A4, SLC2A1, SLC35C1, SLC35F5, SLC36A1, SLC43A3, SLC46A3, SLC66A2, SLC67A1, SLC6A9, SMAD7, SMO, SNED1, SNRNP200, SOCS3, SPG21, SRCAP, SREBF1, SRP19, SRSF9, SSU72, STARD7, STK25, STOML2, STXBP3, TBX2, TGFB1, TGM2, THAP4, THRSP, TKT, TM6SF1, TMEM120B, TMEM183A, TMEM240, TMEM25, TMEM59, TMEM95, TMTC4, TNPO3, TOMM40, TOPORS, TRIM25, TRIM37, TSKU, TSPAN33, TTC39B, TTC7A, TTR, UBE2D3, UBE2H, UBE4A, UBXN7, UNC119B, USP3, USP48, VCP, VWA1, VWA8, WDR38, WHAMM, WIPI2, XXYLT1, YAP1, YIPF1, YWHAG, ZBTB16, ZC3HC1, ZCCHC10, ZFYVE9, ZNF180, ZNF48, ZNF629, ZNF688, ZNF691, ZNF768, ZNF771, ZNHIT6

Column: 12864_2017_4351_MOESM3_ESM.xlsx-3TF_gene_table_variation_in_pro-gene_name
Genes (328): AATF, ACADS, ACO1, ACTR8, ADAMTS5, ADIPOR1, ADNP2, AGXT, AHCYL2, AK2, ALB, ALDH3A2, ALKBH3, ALPL, ANXA6, AP2S1, AP4E1, API5, APMAP, APPBP2, ARHGAP6, ARHGEF15, ARIH1, ASGR2, ATOSB, ATP13A3, AURKB, AXL, B3GNT8, BAMBI, BBS4, BCAM, BCAS3, BLVRA, BTBD1, BTG2, BUD13, C8A, C8B, CALM3, CAPN12, CAPRIN1, CAT, CCDC97, CCL24, CCL27, CCNL2, CCRL2, CD2BP2, CDC23, CDKN2AIP, CEP41, CIT, CLDN7, CLIC4, CLIP2, CLPTM1, CMTM6, CMTM8, COPB1, COPS9, CPN2, CREM, CRY2, CTDP1, CUL2, D2HGDH, DDAH1, DDX52, DGKH, DHCR24, DHRS11, DHRS7B, DHX40, DIO1, DLG1, DLGAP5, DMWD, DNAJB5, DSC2, DTX2, DUSP14, DYM, ECH1, EGLN2, EHD2, EIF5A, ELOVL5, EML2, EPC1, ERCC1, ERLIN1, ETHE1, FANCG, FBXL19, FEM1C, FITM2, FLCN, FNDC5, FOSB, GALT, GCH1, GCLC, GGNBP2, GOLGA1, GPR39, GPS2, GPSM2, GPX7, GTF2B, GTF2IRD1, GTF3C1, HEMK2, HES1, HEXA, HNF1B, HNRNPUL1, HSPB1, IFT22, IL10RA, ING2, INSIG2, INSR, INTS4, IPO13, IRF5, IRGQ, ITGAL, KCTD14, KLHDC4, KLHL12, KLHL20, KMT2A, KPTN, KYNU, LDLRAD2, LGALS3, LGALSL, LIG3, LRP8, LRRFIP2, MAGOH, MAML1, MANBA, MAP3K4, MAPK8IP1, MAPK9, MAPKAPK5, MBP, MCFD2, ME1, MED31, MEIS3, MKLN1, MKS1, MLEC, MOG, MPDU1, MPP3, MPRIP, MPZL2, MRM1, MRPL20, MTERF4, MYO5B, MYPOP, NAP1L4, NAPA, NAT10, NCOA4, NDC1, NFATC2IP, NIFK, NME5, NOVA2, NSMCE1, NSUN5, NUMBL, OLFML2A, OPA3, ORAI3, OSBPL5, P4HA2, PALMD, PAPOLA, PCTP, PER1, PGS1, PHLDB3, PKD2L2, PLD3, PLD6, PLIN2, PLPP3, PNPLA6, POLR1G, PPIB, PPM1D, PPM1E, PPP1R11, PPP2CA, PPP5C, PRDX6, PRKD2, PRR5L, PRX, PSMB2, PSMB7, PTGR3, PUM1, QPRT, RAB30, RAB4B, RAD51C, RAMAC, RANGRF, RAP1GAP, RAP2A, RAPGEF6, RBFA, RELB, RFC2, RFT1, RHBDD2, RIGI, RINL, RND3, RNF10, RNF168, RPRD1B, RTP3, SDC3, SENP3, SEPHS2, SERINC3, SERPINC1, SETD1A, SH2D4B, SHKBP1, SHROOM1, SIGMAR1, SIX5, SKIC8, SLC13A5, SLC16A11, SLC17A5, SLC25A35, SLC25A4, SLC2A1, SLC35C1, SLC35F5, SLC36A1, SLC43A3, SLC46A3, SLC66A2, SLC67A1, SLC6A9, SMAD7, SMO, SNED1, SNRNP200, SOCS3, SPG21, SRCAP, SREBF1, SRP19, SRSF9, SSU72, STARD7, STK25, STOML2, STXBP3, SYNRG, TADA2A, TBX2, TGFB1, TGM2, THAP4, THRSP, TKT, TM6SF1, TMEM120B, TMEM183A, TMEM240, TMEM25, TMEM59, TMEM95, TMTC4, TNPO3, TOMM40, TOPORS, TRIM25, TRIM37, TSKU, TSPAN33, TTC39B, TTC7A, TTR, UBE2D3, UBE2H, UBE4A, UBXN7, UNC119B, USP3, USP48, VCP, VWA1, VWA8, WDR38, WHAMM, WIPI2, XXYLT1, YAP1, YIPF1, YWHAG, ZBTB16, ZC3HC1, ZCCHC10, ZFYVE9, ZNF180, ZNF48, ZNF629, ZNF688, ZNF691, ZNF768, ZNF771, ZNHIT3, ZNHIT6
